Paper: PMC4786226
Source: Rummagene, which extracts columns of genes from supplementary tables. Genes are given as human symbols even where the study used another organism, and not in the table's order.

Column: pone.0151402.s006.docx-0-Gene_Name
Caption: were all conducted as previously described [24]. RT-PCR reactions (primers can be found in **S2 Table**)  List of Primers Used in RT-PCR.(DOCX)  Click here for additional data file
Genes (12): WNT4 FZD4 WNT3A WNT7B WNT2 FZD5 WNT11 WNT5B GAPDH WNT10B WNT5A ROR2
